Paper: PMC9631497
Gene lists read by software from the paper's tables and supplementary files (Rummagene). Names were converted to human gene symbols, whatever the organism studied; row order is not kept.

Column: iovs-63-11-28_s001.xlsx-Sheet1-Gene
Caption: the relative quantification of target gene expression levels. The primer sequences are shown in **Supplementary Table S1**  Supplement 1
Genes (14): C5AR1, SH3GL2, PXDN, CADM1, EGF, LPCAT1, TYROBP, LRP1, AHR, LCP1, MMP14, CA2, COLEC12, RORB
